Paper: PMC10946195
Source: Rummagene, which extracts columns of genes from supplementary tables. Genes are given as human symbols even where the study used another organism, and not in the table's order.

Column: 12917_2024_Article_3958.nxml-Table_1-Gene
Genes (5): ACTB, CCN2, TGFB1, TGFB3, VEGFA
